Paper: PMC5025343
Gene lists read by software from the paper's tables and supplementary files (Rummagene). Names were converted to human gene symbols, whatever the organism studied; row order is not kept.

Column: v1.xml-Table_1-Gene_Symbol
Genes (12): SV2B, CACNA1H, SLC25A42, MMP3, PMS1, CAPN13, SLC24A4, IPO7, KCNQ1, SLC4A5, P2RY2, C21orf91
